Paper: PMC6345628
Source: Rummagene, which extracts columns of genes from supplementary tables. Genes are given as human symbols even where the study used another organism, and not in the table's order.

Column: mmc8.xlsx-Sheet1-1_Plasmids_used_for_Figure_1_2_and_4
Caption: 80 putative regulators of cellular adhesion or protein-membrane lipid association. Proteins of interest (POIs) (**Data S1**)  Data S1. Constructs Imaged to Generate the Filopodia Map, Related to Figures 1, 2, 3, 4, and 6Data S1 highlights the various proteins / constructs imaged in this study as well as the number of filopodia analyzed to generate Figures 1, 2, 3, 4, and 7
Genes (78): ANXA1, FSCN1, P4HB, PALLD, FABP3, NISCH, TLN1, FBLIM1, VASP, PTK2, TNS1, FMNL2, KANK3, PDLIM5, SYNCRIP, ZYX, FMNL3, LIMA1, KANK2, VCL, FLNA, CORO1B, CRK, SERPINE1, MSN, DIMT1, CFL1, DIAPH3, MYO15A, LIMS1, TRIP6, ILK, IQGAP1, ITGA5, PRSS23, BRIX1, ACTR3, FERMT2, BCAR1, ACTN1, DIAPH1, ITGB1BP1, PDLIM7, SORBS1, RAPH1, FHL3, MYH9, PPFIA1, BAIAP2, PXN, PARVA, KANK4, MYH10, CTTN, TGM2, POLDIP3, TLN2, TNS3, PCOLCE, FAU, ALYREF, EZR, CDH1, PLS3, HP1BP3, TNS4, MYO7A, LASP1, EFHD2, FERMT1, TES, SHARPIN, KANK1, FHL2, EPS8, TNS2, PDLIM1, PTEN
